Source: Rummagene, which extracts columns of genes from supplementary tables. Genes are given as human symbols even where the study used another organism, and not in the table's order.

Genes (15): AIFM1, C6orf120, CSRNP3, CTNNBL1, CUL3, EPHA7, GADD45G, IGF1, ITGAV, MAP3K8, NGFR, NTN1, SEMA5A, TGFBR2, TOP1
Column: pone.0174912.s004.xlsx-Tabelle1-targets_of_human_microRNA-299-3p_in_relation_to_apoptotic_processes; pone.0174912.s004.xlsx-Tabelle1-Unnamed_5; pone.0174912.s004.xlsx-Tabelle1-Unnamed_6
Caption: Bioinformatical analysis of targets of human microRNA-299-3p in relation to apoptotic processes (http://www.targetscan.org).(XLSX)  Click here for additional data file

Genes (118): ABCE1, ACAN, ADD1, ADGRA2, AIFM1, AJAP1, APEX1, ARAP3, ATXN2, BAZ1B, C6orf120, CACNG2, CAMTA2, CAND1, CCNT2, CDH24, CHRM3, CHST2, CNNM4, CNOT2, CSRNP3, CTNNBL1, CUL3, DACH1, DCUN1D1, DLGAP3, DNAJA2, ENY2, EPHA7, EXOC7, FBXL19, FBXO33, FGF2, FOXN1, FOXP4, GADD45G, GAREM1, GINS2, GIT1, GMEB1, GNG2, GRAMD1B, HDAC7, HECW1, HNRNPA0, HNRNPR, HPSE, HSD17B8, HYCC1, IGF1, IGLON5, IGSF10, ITGAV, KAT7, KDM5A, KLHL17, KLHL18, KNDC1, KREMEN1, LHX9, LUC7L3, MAP3K12, MAP3K8, MARCHF3, MARCHF7, MEFV, MEX3C, MSI1, MUC19, MYO1F, MYO3B, NGFR, NTN1, NUP98, ORAI3, ORC6, OTUD7B, PAIP2B, PARVA, PAXBP1, PDE11A, PLEKHA3, PLEKHO1, POGK, PRAM1, PRPS1, PRRG4, PTP4A1, RAB6A, RAD9B, RNF43, RSPH10B, RUNX1T1, SEMA5A, SLC26A1, SMIM43, SP4, STEAP4, STX7, SUPT3H, SURF2, TCF4, TGFBR2, TGIF1, TIMM8A, TMEM127, TOP1, TPRG1, TRPM3, UBE2H, UST, VEGFA, XKR7, ZBTB10, ZBTB20, ZNF207, ZNF664, ZNFX1
Column: pone.0174912.s005.xlsx-Tabelle1-predicted_targets_of_microRNA-299-3p
Caption: Bioinformatical analysis of microRNA target genes (http://www.targetscan.org).(XLSX)  Click here for additional data file

Paper: PMC5398498
